Source: Rummagene, which extracts columns of genes from supplementary tables. Genes are given as human symbols even where the study used another organism, and not in the table's order.

Genes (9): APLF, WRN, NHEJ1, PAXX, XRCC4, LIG4, APTX, PRKDC, PNKP
Column: ncomms7233.pdf-2-Unnamed_0

Paper: PMC4339890
